Source: Rummagene, which extracts columns of genes from supplementary tables. Genes are given as human symbols even where the study used another organism, and not in the table's order.

Genes (52): ACTR2 AMACR ATP6V1C2 BCAP31 CALM2 CBFB CBY1 DFFB EFNA5 FGF7 FOS GDF5 GPR139 HDAC5 HEMK2 HMOX1 IFI16 JPT1 KIR2DL1 KPNA2 LILRA1 METTL5 MRPL36 MRPS2 NDRG2 NOS1AP OPRD1 OR13C4 OR14A16 PDGFB PHF8 PRDX2 PURA RPL14 SAA2 SEC14L2 SFXN5 SHISA6 SLC4A2 SLCO1B3 SLITRK6 STARD13 STING1 TAF9B TNFRSF17 TNFRSF18 TRIM24 TXLNG WDTC1 ZNF410 ZNF749 ZNRF2
Column: EMS117977-supplement-Supplementary_Data2.xlsx-6235_preselected_GeneSets-Unnamed_827
Caption: run the final BubbleMap analysis, we used a total of 24 selected gene sets (**Supplementary Data 2**)

Genes (51): ACIN1 ANKZF1 AP1G1 ARHGAP29 BACH2 BDNF C19orf47 CALM3 CHGA ELL3 FAAH FAM184A FSCN1 GDF6 GPBP1 HNRNPH3 HRNR HSPB1 IDH1 IFNL1 ILF3 IQGAP1 ISCU KIF3C KIR2DS4 LIFR LOX NDRG1 NDUFS3 NUP93 PHB1 PPARG PRELID3A PSMB7 QDPR RAB10 RASGRP1 RHOT1 RIMOC1 SGK1 SLC12A5 SLITRK5 SNTG2 SSTR1 SUMO4 TAS2R4 TEX9 TNFAIP8 TNFSF13B UCN YBX3
Column: EMS117977-supplement-Supplementary_Data2.xlsx-6235_preselected_GeneSets-Unnamed_828
Caption: run the final BubbleMap analysis, we used a total of 24 selected gene sets (**Supplementary Data 2**)

Genes (51): AADAT ABTB2 ADGRF1 ARID4A AVPR1A CD247 CD74 CHST4 CNOT4 COL4A2 CPLX2 CXCL2 DDX54 DEFA1B DEGS1 DGKI ELF4 ESF1 FLOT1 GDF7 GPHB5 HNRNPA1 HSPB7 IFT27 IGFBP2 IHO1 IL1R1 IL1RAPL1 INPP5F LARP4 LNPK MAP2K2 METAP1 MUCL1 NCR1 NDUFAF8 NFKB2 OR4E2 PLCL1 QNG1 RGCC RNF220 SH3BP1 SLC25A30 SLC38A3 SLC6A12 TAS1R2 TFAP2D TRERF1 TXNIP WNT1
Column: EMS117977-supplement-Supplementary_Data2.xlsx-6235_preselected_GeneSets-Unnamed_829
Caption: run the final BubbleMap analysis, we used a total of 24 selected gene sets (**Supplementary Data 2**)

Genes (52): AGRP ATG5 ATP2B2 BAK1 BCL9L BLVRB BNIP3 BRSK1 C1QL4 C5AR1 CD24 CLEC4E COL1A2 DLX5 EXOSC4 GAB2 GCH1 GDF9 GHRL GRIP1 HSPB6 KCNJ16 KNDC1 KRT85 KTI12 LEPR LRRC59 MCF2 MRPL12 MRPL18 MT1E NME4 OSTF1 PF4V1 PKD2L1 POMGNT2 PRCP PSMA4 PSMD6 RNF17 RXFP1 SATB1 SH3PXD2B SLC2A1 TAS1R1 TBC1D10C TBC1D2 TRAF3 TSC1 UGT2A3 UHMK1 VCL
Column: EMS117977-supplement-Supplementary_Data2.xlsx-6235_preselected_GeneSets-Unnamed_830
Caption: run the final BubbleMap analysis, we used a total of 24 selected gene sets (**Supplementary Data 2**)

Genes (51): AGAP4 ATP6V0B AZIN1 BZW2 CA10 CACNA1F CD36 CTNS DEFB1 ESR2 FBLN5 GDNF GLRX5 HBP1 HNRNPA1L2 HNRNPH2 IFITM1 MAOA MASP1 MFAP2 MLXIPL N4BP2L2 NAAA NBEA NDUFA9 NKD2 OCM2 OR2A12 OR5AC2 PDE10A PEX6 PIKFYVE PLIN2 PPM1L PSAT1 PSCA RGS2 RRBP1 SHFL SLC38A2 SOSTDC1 SPHK2 STX12 TIAL1 TMEM64 TP53I13 TRAP1 TUBB3 VANGL2 WDR81 ZNF628
Column: EMS117977-supplement-Supplementary_Data2.xlsx-6235_preselected_GeneSets-Unnamed_831
Caption: run the final BubbleMap analysis, we used a total of 24 selected gene sets (**Supplementary Data 2**)

Genes (51): AMT ANKRD17 AP1S3 AURKC BEST4 BRCA1 CD9 CKMT1B COL1A1 COX20 CPOX CRHR2 CSF1R DTD1 DVL1 EBI3 EGLN1 GH1 GOLPH3L HSPBP1 IFT88 IKBKE IL10 ITGA2B JAZF1 KITLG KRT13 KRT83 MIGA2 NIPAL2 NKX2-2 NUMBL OR4F17 PRDX5 RARA RET RHO SF3B6 SHISA9 SLC25A27 SLC27A2 SLC2A2 SOCS2 STAC3 TFAP4 TMEM184B TMSB10 ULK2 VPS39 ZIC2 ZNF598
Column: EMS117977-supplement-Supplementary_Data2.xlsx-6235_preselected_GeneSets-Unnamed_832
Caption: run the final BubbleMap analysis, we used a total of 24 selected gene sets (**Supplementary Data 2**)

Genes (52): ALDH3A1 ANXA1 ARHGAP36 ATP6V0A4 AZIN1 BCAS3 BCL10 CA3 CALCOCO1 CCND1 COPB2 CRH DARS1 DSE FAP FCGR3A FLRT2 FOXO3 GFER GH2 GPR68 GRHL3 HSPB3 IFT54 KRT5 LDHA MR1 NCAN OR5T2 OSCAR OTC PLEKHB2 PRKAR2B PRKCD PRKCH PRPS2 RAB19 RHOQ RMND5A RNF24 RPS27A SHROOM4 SIX6 SRPX TDRD1 TFCP2L1 TRPM1 TUSC2 VIP WDR38 YWHAG ZIK1
Column: EMS117977-supplement-Supplementary_Data2.xlsx-6235_preselected_GeneSets-Unnamed_833
Caption: run the final BubbleMap analysis, we used a total of 24 selected gene sets (**Supplementary Data 2**)

Genes (51): ACTA1 ARNT BCR CA12 CCNJ CHRNA7 CLPTM1 DHCR24 DNAAF3 DPF3 DUSP21 EDN1 FFAR2 FYCO1 GRPEL1 HBEGF HHATL HSPA1A IGSF9 ING2 KLHL41 LRRC3B LYN MIER2 MYL1 NIPSNAP2 NKX2-3 NUMB OPN5 OR4K15 P2RY2 PCCB PITX2 RAB3B RBPJ RLN1 RNF19B RPS19BP1 S100A4 SELL SFRP1 SHTN1 SLC25A14 SLC9B2 STAP2 STAT5B STX6 SULF1 TLR5 TRAPPC6B TSGA10
Column: EMS117977-supplement-Supplementary_Data2.xlsx-6235_preselected_GeneSets-Unnamed_834
Caption: run the final BubbleMap analysis, we used a total of 24 selected gene sets (**Supplementary Data 2**)

Genes (51): AJUBA AMDHD2 ANK2 ARFGEF1 B4GALT3 BDH2 BID CD38 CEP83 CGAS DAB2IP DHX36 DIAPH1 ERBIN EXPH5 HAUS2 HCFC1 HOXD3 IFNLR1 ITPR2 MADD MBD3 MFSD8 MRPL57 NDST1 OR10P1 OR8J3 P2RY6 PAK3 PEX3 PHB2 PLA2G4B POU3F2 PRKCA PRSS57 PSMA8 PSMC3 RBM24 RNF215 RPS19 RUVBL1 SCN3A SMAD1 SOCS1 SOX2 SRBD1 TARBP1 TNNC2 UBE2D3 WNT5A ZBTB16
Column: EMS117977-supplement-Supplementary_Data2.xlsx-6235_preselected_GeneSets-Unnamed_835
Caption: run the final BubbleMap analysis, we used a total of 24 selected gene sets (**Supplementary Data 2**)

Genes (51): ACKR5 ADAM8 ADAMTS19 ARL2 BCL2A1 BGLAP BMP4 BMX CCDC171 CCN1 CD80 CDKN1B CES1 CYBA DNAJC19 FAM156A FTMT HCFC2 IMPA1 JAK1 LAIR2 LNX1 MCM9 MPP1 MYO5A NDUFB10 NINJ2 OR51G2 OSBPL10 PDK4 PGLYRP4 PLPPR3 PNPO POLH PTPN5 PTPRU RAMP2 RBFOX1 RHOU RPS3 SESN2 SH3GLB1 SINHCAF SLC2A4 SNPH STEAP3 TBX3 TRPM3 TSHR ZNF436 ZNF580
Column: EMS117977-supplement-Supplementary_Data2.xlsx-6235_preselected_GeneSets-Unnamed_836
Caption: run the final BubbleMap analysis, we used a total of 24 selected gene sets (**Supplementary Data 2**)

Genes (49): AAK1 ABCG5 ACCS AHCYL1 AK2 APBB1IP CCL21 CRAT CRY1 ECM1 EDNRA GP1BA GRWD1 H2BC21 HGF HS3ST5 IL1B IL21 KRT36 MAPK14 MCF2 MKI67 MRPL51 NAPG NKX2-8 OR51E2 PECR PENK PILRA PLAG1 PROC PSMA4 PTX3 R3HDM4 RBMX RHBDL1 RIMS1 SCAMP1 SECISBP2 SOD2 SOX5 SPIN2A SUPT3H SUSD2 SYT17 TGS1 TICRR TMEM106B ZCRB1
Column: EMS117977-supplement-Supplementary_Data2.xlsx-6235_preselected_GeneSets-Unnamed_837
Caption: run the final BubbleMap analysis, we used a total of 24 selected gene sets (**Supplementary Data 2**)

Genes (49): ABCC10 APOA5 APOC2 AQP7 BCL2L10 BMP2 CARTPT CBARP CD24 CHRNB2 COLEC12 CYB561 CYP2A6 DENND2D DROSHA EIF2S3 ELK3 EPG5 FGF1 FGF23 FN3K GBA1 GTF2A1 HGFAC HMGB2 HOXB8 HSPH1 HTR3E ICAM1 LACRT MRPL16 NDP NUDT5 ONECUT1 OR4P4 PLA2G6 PLEK2 RAB43 RBMX RUMY1 SESN2 SLC11A2 SLC48A1 SPRY2 SPRY4 TBX2 TFAP4 THRB TUT7
Column: EMS117977-supplement-Supplementary_Data2.xlsx-6235_preselected_GeneSets-Unnamed_838
Caption: run the final BubbleMap analysis, we used a total of 24 selected gene sets (**Supplementary Data 2**)

Genes (50): ANGPT2 ARL11 ATP5MC2 BAMBI C1orf53 CASP3 CHMP4C COX6B1 CX3CL1 CYCS DERL2 EIF6 ESF1 ETFB FCER1A FES GBP5 GRIP1 HCK HHIP HOXA1 KCNA1 KPNA7 LRMDA MITD1 MPL NANOS1 NASP OR4C15 OR4C16 PDGFB PLA2G3 PML PTPN6 PXMP2 RAB37 RALYL RAP2B RETN RLN2 RNF43 ROR1 RPS3A SNX3 SOX2 TMEM164 TRERF1 TUSC3 USP36 VAMP8
Column: EMS117977-supplement-Supplementary_Data2.xlsx-6235_preselected_GeneSets-Unnamed_839
Caption: run the final BubbleMap analysis, we used a total of 24 selected gene sets (**Supplementary Data 2**)

Genes (52): ABAT ABHD17A ADAMTS7 AHCY AK9 AP2M1 AR ATP5F1B BLNK C1QB C1RL C1orf122 CABP7 CASP8 CEPT1 FGFR1OP2 FUBP1 GSS HEXA HEXB HRNR HYAL2 IFIT3 ILF3 KLHDC9 KRT1 MIDEAS MRPL44 MUC20 NHS NRXN3 OR4A5 OR7A10 PER1 PKD2L2 PRCP PSMB8 PYDC1 RSPO2 S100A7 SDC2 SH2D5 SIX1 SLC3A2 TBX4 TMEM120B TMEM184B TXNDC15 VPS35 WDR93 ZFYVE16 ZNF638
Column: EMS117977-supplement-Supplementary_Data2.xlsx-6235_preselected_GeneSets-Unnamed_840
Caption: run the final BubbleMap analysis, we used a total of 24 selected gene sets (**Supplementary Data 2**)

Genes (49): ABCA12 ACOT9 AP1S2 B3GNT6 BEND3 CBR4 CCDC17 CCNG1 CIMAP2 COL8A2 CX3CR1 DIRAS1 DLG2 GFOD1 HOXA3 IFNA1 IKBKB IL1B KDM5B KITLG KLHDC9 LIMD2 LSM4 MAP4K1 MFHAS1 MRPL41 MRPS7 NKAP OR4A16 OSBPL8 OTX1 PIK3CA PKD1L3 POSTN PTPRF RAB7A RBM11 RRAGA SELP SLC27A2 SMYD4 SOX5 THPO TIMM9 TJP2 TMEM203 TMEM255A VAMP3 WDR81
Column: EMS117977-supplement-Supplementary_Data2.xlsx-6235_preselected_GeneSets-Unnamed_841
Caption: run the final BubbleMap analysis, we used a total of 24 selected gene sets (**Supplementary Data 2**)

Genes (50): ASAH1 ATP6V1D BCAR3 BMP6 CAP2 CD3E CD55 CKAP4 CLP1 CRCT1 DCN DNAH7 DNMT3B EN1 GNA15 GOLPH3L HDGF HOXA5 HSPA8 IFNA10 MACIR MBL2 MGST1 NAPB OAT OMD OR4A15 OR4K1 PAPOLA PDE4D PGM1 PITPNC1 POLR3H PRKAR2A PTHLH RAB34 RAX2 RETSAT ROMO1 SDC3 SH3GLB1 SLAMF7 SLC15A4 SLC27A6 SNCA STAB1 TAP1 UBA52 UBE2C WNK2
Column: EMS117977-supplement-Supplementary_Data2.xlsx-6235_preselected_GeneSets-Unnamed_842
Caption: run the final BubbleMap analysis, we used a total of 24 selected gene sets (**Supplementary Data 2**)

Genes (51): ANXA2 ARHGAP36 ATP6V1F AZIN1 CA2 CACNB4 CCDC85B CCL3L1 CCN2 CDH3 CDK7 COX11 COX19 CYFIP2 DMKN ELOVL6 GIMAP5 GIN1 GTF2A2 HADHB HYKK IFNA13 KRT4 LCN2 LDLRAP1 LPAR4 MAP3K7 MFSD12 MSTN MYCN NTN1 NUCB2 OR10W1 OR13C8 OXCT1 PDGFRA PNPO PRELID3B PYCR2 SIM2 SLAMF8 SMAD2 SNRPF STXBP2 SV2B THBS1 TNPO1 TNR TPRA1 VTCN1 WIPF3
Column: EMS117977-supplement-Supplementary_Data2.xlsx-6235_preselected_GeneSets-Unnamed_843
Caption: run the final BubbleMap analysis, we used a total of 24 selected gene sets (**Supplementary Data 2**)

Genes (50): ALDH18A1 ANKRD37 ATP1A1 CCNT1 CD19 CDH6 CHST7 DLG3 DRD2 FAF2 FERMT1 GDF2 GNAS GNRH1 GPLD1 GPR4 HACD4 HDHD2 HMGCS2 HOXA7 IFNA14 IRF6 KSR2 LAMA3 LINS1 MRPS26 MUC16 NLRP10 NUDT9 OR2AE1 OR2K2 PAQR4 PDGFRB POLE4 RAB11FIP4 RBBP7 RHOA RIPK4 SLC11A1 SLITRK1 SPON2 STX2 TACSTD2 TEC TMEM59L TPRG1L TUBB2A UCN USP36 ZFR2
Column: EMS117977-supplement-Supplementary_Data2.xlsx-6235_preselected_GeneSets-Unnamed_844
Caption: run the final BubbleMap analysis, we used a total of 24 selected gene sets (**Supplementary Data 2**)

Genes (51): ADAM15 ADPGK ADRB1 ATAD1 ATP1A2 ATP5F1A BNIP2 CLOCK CORO1C CRP CYTH4 DBH EN2 FGF10 GCNT3 GNB1 HFE IDH1 IFNA16 IGF2R KCNS3 KRT31 LOXL4 LPAR2 MRGPRX4 NDRG1 NDUFA5 NDUFB10 OPRL1 OR4F16 PHYHIP PRDX5 PRR22 RGS9 RIPK3 SETD2 SFXN2 SLC12A2 SLC9B2 SLITRK3 SRFBP1 SYTL1 TIAL1 TMEM169 TNFSF11 TSTD2 UBXN2A VIM YWHAB ZNF816 ZP3
Column: EMS117977-supplement-Supplementary_Data2.xlsx-6235_preselected_GeneSets-Unnamed_845
Caption: run the final BubbleMap analysis, we used a total of 24 selected gene sets (**Supplementary Data 2**)

Genes (51): ABAT ACSM6 BYSL C1QTNF7 CAMK4 CD209 CDK5R2 CHMP7 DNAJB1 FAM181B FGF12 FRS3 GCNT2 GDAP1 HDAC2 HNRNPK HOXD3 IFNA17 IGLL1 KARS1 KCNAB1 KCND3 KCNQ1 KIF14 KRT35 MAP2K3 MAPK10 NAALADL1 NDRG2 OR56A4 OSBPL10 PADI2 PHETA1 PLAU PPCS PRKCG PROSER1 PTGER4 RAB11FIP5 RALYL RASAL1 RIIAD1 RSPRY1 SH2D3A SLC12A5 SORL1 SSBP1 TMC8 TOMM7 UBB UTP20
Column: EMS117977-supplement-Supplementary_Data2.xlsx-6235_preselected_GeneSets-Unnamed_846
Caption: run the final BubbleMap analysis, we used a total of 24 selected gene sets (**Supplementary Data 2**)

Genes (49): ALDH1A2 ANXA2 APOA1 ARRB1 ATP5ME AURKAIP1 AXIN2 BAG4 CBX8 CCL23 CD160 CFAP100 CHMP6 CYLD EXTL1 FOXP1 FTO GLUL HOXD4 IFNA2 IRAK2 ITPR3 KRT8 MMP26 MREG NCALD NDRG3 NDUFS8 NOTCH1 OR6N2 OR8U8 OTOP2 PNPLA7 POLR3C POM121 POPDC3 PORCN PPP1R16B PRDX1 PRKCA PSMD5 SEMA6B SLC14A1 SRSF8 STRA6 UBR5 VPS35 WNT9A ZNF408
Column: EMS117977-supplement-Supplementary_Data2.xlsx-6235_preselected_GeneSets-Unnamed_847
Caption: run the final BubbleMap analysis, we used a total of 24 selected gene sets (**Supplementary Data 2**)

Genes (49): ABCA7 APOA5 B2M CCL26 CDK4 CERS6 CFLAR CNN3 CYCS DENND6A DHX30 DIAPH2 DNAJC6 DRAP1 ENPP1 ERBIN FCER2 FLVCR2 FOXRED1 HOXA2 IFNA21 IFNAR1 KIF18B KIF20B KLHL4 LIPC MACF1 MED16 MLC1 OR52D1 OR6K2 PHLDB1 PLA2G2E PLA2G4A PRDM13 PTPN21 RBL1 RUNX1 SEC24C SIAH3 SLC15A2 SLITRK6 TEF TLR1 TRIM15 UBA7 UNC5A WSCD1 ZBTB7A
Column: EMS117977-supplement-Supplementary_Data2.xlsx-6235_preselected_GeneSets-Unnamed_848
Caption: run the final BubbleMap analysis, we used a total of 24 selected gene sets (**Supplementary Data 2**)

Genes (50): AIF1L ANGPTL1 AP1B1 BCKDHB BID C4B C7 CALCRL CLEC4G DCT DEFB106A ECSIT ECT2 ENPP2 EPN3 ESR2 F2R FFAR3 FGD6 GLB1L GLUL HOXA3 IFNA4 ITGA11 KRT9 LPCAT1 MAP2K1 MST1R NDUFA5 NDUFS1 OR2G3 PIMREG PLCG2 PRKAA1 PRMT2IP PYGM RUSC1 SEC13 SECTM1 SERINC2 SLC16A14 SLC30A8 SLITRK5 SRR STAT1 TF TMEM39B TNFSF13B TRIM11 VCAN
Column: EMS117977-supplement-Supplementary_Data2.xlsx-6235_preselected_GeneSets-Unnamed_849
Caption: run the final BubbleMap analysis, we used a total of 24 selected gene sets (**Supplementary Data 2**)

Genes (51): ABI2 ADAMTS10 AGMO ARG1 ATP1A3 ATP6V1E2 BEND5 BMP7 BRS3 C1QTNF6 C9 CCRL2 CFHR5 CREBL2 CTNNB1 CYP26C1 CYP27B1 DNAAF1 ERLIN2 GLS GMIP GUCA1B H3C14 HOXA11 IFNA5 IGBP1 IL17D IRF7 LZIC MDH1 MED13 NLN OR2G2 OSBPL3 PDCD5 PIKFYVE PIP4K2A POLR1G PSMA5 RFC4 RRAGC RTP4 SCNN1A SIX2 SLC67A1 THAP11 THPO TRAF6 TRAF7 USP18 VAMP1
Column: EMS117977-supplement-Supplementary_Data2.xlsx-6235_preselected_GeneSets-Unnamed_850
Caption: run the final BubbleMap analysis, we used a total of 24 selected gene sets (**Supplementary Data 2**)

Genes (50): ACOT8 ACTL9 ACTR3 ATP13A3 ATP6V1H CAPG CDH9 CDK19 CDK5RAP1 CHM CSRNP1 DEFB119 DUOXA1 EWSR1 FGD2 GPR85 GRB2 GRSF1 HES7 HOXA5 HSPA1B IFNA6 ISL1 KIF1A KRTAP6-1 KYAT1 MAFF NDUFAF1 NEUROD1 NHLRC2 NPTN OR2C3 PDCD5 PRKACB PRM2 PRODH SEMG1 SLC13A3 SLC22A4 SLC39A4 SSTR2 STOML2 TACR3 TFAP4 UTP14A VAV1 VTCN1 WIPI2 XKR8 XRCC1
Column: EMS117977-supplement-Supplementary_Data2.xlsx-6235_preselected_GeneSets-Unnamed_851
Caption: run the final BubbleMap analysis, we used a total of 24 selected gene sets (**Supplementary Data 2**)

Genes (51): ALPL ATP5MF ATP6V1D ATRN C2CD4C CARMIL2 CCR1 CD79B CHD2 CREB1 CYSTM1 DCUN1D5 DYRK2 FXYD2 GABARAPL2 GPAM GPR107 HIC1 HOXA7 HOXC6 HSF2BP IFNA7 LRRTM3 LTBP4 MRPS2 MS4A1 MUC16 MUC17 NDUFV2 OR5V1 PBX1 PKHD1 PRKAA2 PTPRE RAB2B RABIF S100A14 SACK1F SEMA3D SIX4 SLC25A10 SMAD9 STOM SUN5 SWI5 TAGLN2 TAS2R10 TXNDC2 UGT1A3 UQCC2 XPO5
Column: EMS117977-supplement-Supplementary_Data2.xlsx-6235_preselected_GeneSets-Unnamed_852
Caption: run the final BubbleMap analysis, we used a total of 24 selected gene sets (**Supplementary Data 2**)

Genes (51): AP1G1 ARHGAP45 ASIC1 C1QTNF3 CCDC66 COL5A3 CXCL13 CYB5R5 DHX58 ETFDH FGF18 GPR52 HERC1 IDO1 IFNA8 IRS1 KIT KLHDC8A KRTAP6-2 LCP2 LDHB LPP LRRTM1 MCIDAS MGAT5 MORN2 NPC2 ODF2 OR2B2 PBX3 PCYT1B PDCD7 PPARG PRELID2 PSMA5 PTGER2 PTPN2 PURB RGS19 RMND5A RRP12 SCNN1G SDHD SEC16A SFTPC SLC25A21 SLC25A37 SLC35F2 SNIP1 TJAP1 WNK3
Column: EMS117977-supplement-Supplementary_Data2.xlsx-6235_preselected_GeneSets-Unnamed_853
Caption: run the final BubbleMap analysis, we used a total of 24 selected gene sets (**Supplementary Data 2**)

Genes (51): ACSM2A ALDH1L1 ATP6V1B2 BMP6 C1orf122 CALCOCO1 CDKN2D CETP CTSK CYP2D6 DEF8 DPCD DYNLL2 FEZF2 FZD1 FZD3 GLMP GNAL HACD2 HTR1F ICAM2 IFNB1 IKBKE INSR IRAK2 KMT2E LGMN MASP2 METTL6 MTMR2 MYL1 PIK3R1 PITPNM1 PLSCR1 POU4F3 PXK RGS1 RHOA SLC30A3 SLC36A3 SLC61A1 SMAD3 SPINT2 TLR2 TMIGD1 TPO TRIM5 UBA52 UST VPS26B ZFYVE27
Column: EMS117977-supplement-Supplementary_Data2.xlsx-6235_preselected_GeneSets-Unnamed_854
Caption: run the final BubbleMap analysis, we used a total of 24 selected gene sets (**Supplementary Data 2**)

Genes (47): ADORA1 ANGPTL4 ARR3 BIRC2 CD300LB CDC37 CHORDC1 CLN5 DDIT4 EMC2 FAM241B FZD4 GBA1 GPLD1 GRB2 HERC5 HOXC4 IFNE MAPKAPK2 NDST4 NDUFA11 NEDD4L NEUROD6 NIPSNAP2 NLGN1 ONECUT2 P2RY1 PARP4 PPP3CB PRKCD RGL3 RGS1 RIOX2 ROMO1 RPS14 SAP18 SGSM3 SKIL SLC26A6 SOX30 STXBP5L TAS2R5 TEFM TNFRSF10B UVRAG VSTM4 WRAP53
Column: EMS117977-supplement-Supplementary_Data2.xlsx-6235_preselected_GeneSets-Unnamed_855
Caption: run the final BubbleMap analysis, we used a total of 24 selected gene sets (**Supplementary Data 2**)

Genes (51): ADAMTS12 AP1S3 AP3B1 APLN BAG4 BCS1L BMP6 BTG2 CALM3 CAMKK1 CCL4 CDC42EP4 COX7A2L CRYBG2 DAPP1 DAXX DCTN6 DSCAML1 ECM1 ENDOG EOLA1 FAAH FTH1 FZD6 GABRA2 GNRH1 GTPBP1 HHEX HOXB4 IFNG IPO4 KIAA1549L LIF LRRK2 MAP2K3 MED15 MRPL3 MT1X NCF1 OPN3 OR14A2 PPP3CA PSMC5 RTBDN RUNX1 SCN5A SLC44A5 TPGS2 UCP3 VRK3 ZNF423
Column: EMS117977-supplement-Supplementary_Data2.xlsx-6235_preselected_GeneSets-Unnamed_856
Caption: run the final BubbleMap analysis, we used a total of 24 selected gene sets (**Supplementary Data 2**)

Genes (51): ACSL4 ASAP3 ATP6V1B1 BPIFA1 CA12 CA7 CALM1 CAMKK2 CAVIN3 CHCHD4 CIBAR1 CORO1A COX16 CPA4 CPNE1 EMC8 FZD7 GAD2 GFM1 HACD4 HOXB8 HSPA1L IFNK IL5RA KCNN4 KLC2 KLF1 LETM2 LIPE LOX LRFN5 MAP3K20 MRPL3 NCAM2 NDUFAF6 NEFL OXA1L PAQR6 PFN1 PGM5 PPARGC1A PPME1 PTGES PTK2B SLC47A1 SPNS3 SRC TAS2R9 TBX21 TRIL WASL
Column: EMS117977-supplement-Supplementary_Data2.xlsx-6235_preselected_GeneSets-Unnamed_857
Caption: run the final BubbleMap analysis, we used a total of 24 selected gene sets (**Supplementary Data 2**)

Genes (51): ABCB6 APOE ASPH ATP2C1 AXIN2 BCL2 BCL2L1 BCO2 CCL1 CCL22 CCN1 CD164 CD2 CPNE1 DLGAP1 DNAAF9 ECT2 EFEMP1 EPS15L1 FZD8 H2AC8 HOXA1 HPX IFNW1 INPP5F KCNK3 LYL1 MGST2 NCDN NDUFS8 NSUN4 OR5K4 OTUD5 PA2G4 PIGX PLCG2 PLEKHA3 POMP PPP2R5D SBF1 SCUBE3 SDC4 SERPINA1 SLC4A4 TAOK3 TOB1 TUBA3D UBE2O WBP2 WIPF1 YIPF1
Column: EMS117977-supplement-Supplementary_Data2.xlsx-6235_preselected_GeneSets-Unnamed_858
Caption: run the final BubbleMap analysis, we used a total of 24 selected gene sets (**Supplementary Data 2**)

Genes (48): ACVR2A AKAP8L ANKRD17 ANXA4 ASCL1 B3GAT3 BACH2 BLVRA CA6 CACNA1A CDK1 COL13A1 DLL4 DRD4 DRD5 FABP6 FOXJ1 FZD9 GJD2 GRPEL2 HOXA10 HOXA2 HOXB9 IGF1 MST1R MTHFD2L NEURL1B NPEPPS NRXN1 OR1L3 PGM2 PHF23 PINK1 PLEKHB2 PPM1B PROC PROS1 RAB11FIP5 RARS2 RNF13 SLC35E4 SLC4A8 SPAG4 SYNGAP1 TFDP1 UBQLN2 ULBP1 WNT8B
Column: EMS117977-supplement-Supplementary_Data2.xlsx-6235_preselected_GeneSets-Unnamed_859
Caption: run the final BubbleMap analysis, we used a total of 24 selected gene sets (**Supplementary Data 2**)

Genes (47): AIFM2 ATAD3A ATP1A3 ATP5MK BCKDHB BDP1 BTG3 CHDH COXFA4L3 CSPG5 CXCR4 DNMT3A FCER1A FCER1G GABBR2 GSTCD HIF1A HOXA3 IGF2 IL7 KCTD13 KCTD15 KLF13 MAP3K10 MAPKAPK2 MRPS10 MSANTD2 NFKBIA NPS NUDT21 OSR2 PDK2 PODNL1 RBCK1 SLAMF1 SLC2A5 SLC5A5 SLC6A14 SNX13 TAAR8 TCIRG1 THRB TMCC2 TRERF1 TRIM37 WAS XPO5
Column: EMS117977-supplement-Supplementary_Data2.xlsx-6235_preselected_GeneSets-Unnamed_860
Caption: run the final BubbleMap analysis, we used a total of 24 selected gene sets (**Supplementary Data 2**)

Genes (48): ABCC6 ABHD6 AFAP1L1 AGMO ALDH18A1 ALDH1L2 ATP6V1F BTRC CASP8 CD47 CGREF1 COX7A2 CPSF3 CREB5 CSRNP3 DDX31 DDX55 DLG2 FGF16 FPGT HCK HLA-DOA HOXA5 IHH ITGB1 KIFAP3 LIN28A MRC1 NDUFAB1 P2RY2 PALM3 PRPSAP2 RACK1 RYK SLC29A2 SLC4A1AP SLC6A12 SLC7A14 STAT1 TAAR1 TAFA1 TAL1 TAS1R3 TGM2 TLR8 UBL3 UCKL1 WDR81
Column: EMS117977-supplement-Supplementary_Data2.xlsx-6235_preselected_GeneSets-Unnamed_861
Caption: run the final BubbleMap analysis, we used a total of 24 selected gene sets (**Supplementary Data 2**)

Genes (47): ADGRE3 ALDH1B1 ANTXR1 ATAD3B BAD BGN C5AR2 CEP83 CFB COL1A1 COL3A1 CSTF1 DACH1 DEFB104A DEFB118 DENND6A DERL1 DNAJB1 DNAJC18 DYNC1I1 ERO1A FAABTP FABP4 FLVCR1 GUCY2F HIGD1A HYPK IL10 LPL MORN1 MYF5 MYLK NSD2 NTS NUMBL OR1A1 PIP5K1C PNOC RAB33A RALB RPA1 RPS6KC1 SDHA SH3BP5 SUCNR1 TIMM50 TSPAN1
Column: EMS117977-supplement-Supplementary_Data2.xlsx-6235_preselected_GeneSets-Unnamed_862
Caption: run the final BubbleMap analysis, we used a total of 24 selected gene sets (**Supplementary Data 2**)

Genes (46): ACAD9 ADGRE2 ALDH5A1 ANKFN1 ATP13A2 ATP1B1 AURKB BEST3 BMP2 BMPR2 CCR9 CD83 CDC25C CSPG4 CTR9 DENND2B DHFR DUSP4 ENO2 EXT2 FAH HADHB HERC6 HOXA6 IL10RA IL11 IRX3 KCTD12 LCE5A MARCKS MYO5A NPC2 NTNG2 OR1D4 PENK RBM18 RET SLC6A3 SLC7A9 SLITRK1 STX7 TMEM248 TMLHE TNFRSF13C TRIM27 ZNF503
Column: EMS117977-supplement-Supplementary_Data2.xlsx-6235_preselected_GeneSets-Unnamed_863
Caption: run the final BubbleMap analysis, we used a total of 24 selected gene sets (**Supplementary Data 2**)

Genes (48): ADSL AIFM2 ANXA3 AP1S1 APEX2 ARHGAP45 BMI1 BTAF1 C14orf132 CD1D CD96 CELSR1 CLEC4D CPS1 CRNKL1 DISC1 DMD FANCL FKBP1B GET1 HOXA7 IGF1 IL12A ITPKC LURAP1L MAPT MTOR NDUFS3 NPPC NSMF OR1D5 OR7A17 PAQR7 PSME2 RBMX REEP2 REPIN1 SCFD2 SHROOM3 SLC7A10 SLITRK4 SPRYD4 STBD1 SYTL1 VEZF1 WBP11 XPNPEP3 ZNF436
Column: EMS117977-supplement-Supplementary_Data2.xlsx-6235_preselected_GeneSets-Unnamed_864
Caption: run the final BubbleMap analysis, we used a total of 24 selected gene sets (**Supplementary Data 2**)

Genes (46): ABCB4 ABHD10 ADAM10 ANKRD12 ARMC2 ATP5ME AXIN2 CBR4 CD3G CYP4F11 DNMT1 ENTPD1 ETF1 EXOC1 FAP FOXF2 GDAP1L1 GPR19 HNRNPK IFI16 IL12B IL15 KDM6A KYAT1 LIPE LYN MAPK3 MT4 MXD4 OR11H1 OR1E1 OSBPL3 PDF PHB2 PI4KB PIPOX PLA2G4E PRICKLE1 PRNP SDHAF4 SLC4A7 SLC8A1 TAB3 TMEM127 TUBA1A VIL1
Column: EMS117977-supplement-Supplementary_Data2.xlsx-6235_preselected_GeneSets-Unnamed_865
Caption: run the final BubbleMap analysis, we used a total of 24 selected gene sets (**Supplementary Data 2**)

Genes (48): ACP5 ACVR2B ADA C15orf40 CDC25B CHRNG CPNE1 CXCR1 DOCK2 DPF3 DUSP23 EVI2A FADD FGF10 GABRA6 GDI1 HHIP HOXD3 HSPB8 IDUA IFI44 IGLL5 IL13 KIZ LCN1 LDHB MFSD2A MUL1 OR1E2 OR2L13 PGS1 PLAAT1 PSMD12 PTGIS PTPRO RAB3A RNF2 RUNX1 SIL1 SLC25A48 SLC35G1 SLCO5A1 STK10 TAB3 TARS2 TLR7 TPP1 TRPC6
Column: EMS117977-supplement-Supplementary_Data2.xlsx-6235_preselected_GeneSets-Unnamed_866
Caption: run the final BubbleMap analysis, we used a total of 24 selected gene sets (**Supplementary Data 2**)

Genes (48): ADAM10 ADGRF1 AGO3 AGPAT5 ALDH16A1 ANK3 ANKRD7 AP1M1 CDH13 CEP250 CRIP1 DISP3 ETFB GPR173 GSS GULP1 HAPLN4 IFNGR1 IL15 JCHAIN KCNA1 KCNS2 KLHL23 KRT1 LYN MICU2 MRPS18A MTFP1 MTHFD2 NELFE OR1G1 PCDHGA5 PDGFB POLR2M PSMD9 RNF14 SCLY SLC17A8 SLC25A10 SLC6A14 SMAGP SUPT3H TIAL1 TLR6 TNFAIP8 TNFSF10 TNXB VARS1
Column: EMS117977-supplement-Supplementary_Data2.xlsx-6235_preselected_GeneSets-Unnamed_867
Caption: run the final BubbleMap analysis, we used a total of 24 selected gene sets (**Supplementary Data 2**)

Genes (47): ACVR1C ASIC2 ATP2B4 BASP1 BCL6 CADPS CALY CAPN1 CBX6 CDC14B CDK17 CRBN DNM1L FBRS FOXO1 GABRB3 GPR83 HOXD4 HSDL2 IKBKB IKBKG IL16 LTBR NOL3 NOX4 NUB1 OPCML OR3A3 POR PRMT1 RASSF9 SBDS SCLY SERPINA3 SGPP1 SLC27A3 SLC52A3 SLC9A6 SMAD5 SMPDL3A SPX TAS2R38 TGFA TUBB3 UQCRHL ZNF655 ZNF676
Column: EMS117977-supplement-Supplementary_Data2.xlsx-6235_preselected_GeneSets-Unnamed_868
Caption: run the final BubbleMap analysis, we used a total of 24 selected gene sets (**Supplementary Data 2**)

Genes (46): ARHGAP44 ASMTL ATN1 ATP6V1C1 CDK5 CNR1 CSF3R CX3CR1 EDAR EIF5AL1 EPHB2 FYN FZD10 GNAT2 IL17A KCNH1 KCNQ5 KIF9 LOXL3 LPCAT2 MROH1 NPHS1 OBSCN PAGR1 PCYOX1L PDGFRA PHOSPHO1 PSEN1 PTGDS PTGES RAB8B RELA SLC1A2 SLC30A7 SLITRK6 SMIM20 SNTA1 SSTR4 SUPT6H TACR1 TOMM20L TREX2 TSC1 UBE2G2 WNT7B ZC3H12C
Column: EMS117977-supplement-Supplementary_Data2.xlsx-6235_preselected_GeneSets-Unnamed_869
Caption: run the final BubbleMap analysis, we used a total of 24 selected gene sets (**Supplementary Data 2**)

Genes (46): ADAM9 ALDH8A1 APOO ATG3 CHRNA7 CLPS CNKSR3 ETFA FAM174A FOXJ1 HNRNPDL HSPA6 IL16 IL17B INVS ITCH KPNA2 LRP6 LRRC8D MAP7D1 MCL1 MCM7 MCOLN2 MRPS10 NADK OR14I1 PIGF PPBP PRSS36 PTGES2 PTP4A3 QRFPR RAE1 RNF13 SCG2 SCNN1B SHMT2 SLC16A2 SNX10 SPRED1 SULT2B1 THRA TYROBP UCP3 VPS37A ZIC5
Column: EMS117977-supplement-Supplementary_Data2.xlsx-6235_preselected_GeneSets-Unnamed_870
Caption: run the final BubbleMap analysis, we used a total of 24 selected gene sets (**Supplementary Data 2**)

Genes (44): ADGRE3 ARPC2 B4GALT2 CCL2 CD36 CEMIP CLYBL CSKMT DTD2 ESRP2 FOXA1 GCH1 GLUD1 HIVEP3 HTRA1 IL17C IL2 JADE1 KCNU1 KLK3 LTB4R MRPL30 MRRF NLGN3 OGG1 PAGR1 PATZ1 PMAIP1 POGK PPP1R1B PRELID1 RABEPK SESN1 SLC38A6 SMAD3 SMUG1 SNX21 TXNRD1 UBE2T VCAM1 WDPCP ZC3HAV1 ZDHHC8 ZNF692
Column: EMS117977-supplement-Supplementary_Data2.xlsx-6235_preselected_GeneSets-Unnamed_871
Caption: run the final BubbleMap analysis, we used a total of 24 selected gene sets (**Supplementary Data 2**)

Genes (46): ABAT C8B CCN2 CKS2 CRTC2 CYB5A DSCAM DUSP10 DYNLRB2 GLUD1 GRIK2 IL10RB IL17D INPP5K KCNQ5 LTAP1 MAFB MPZ MRPS28 MSS51 MTFR1L MYDGF MYH11 NDUFAF8 OR4F29 PCCB PIK3R1 PLA2G4A PPP1R14A PRKAR2B PROK1 PRR15L PTPN1 RSKR SCGN SLC40A1 SNX22 SOX5 STX17 TEX30 TIMM17B TREX1 TYRO3 UGT3A2 VMA12 ZC2HC1C
Column: EMS117977-supplement-Supplementary_Data2.xlsx-6235_preselected_GeneSets-Unnamed_872
Caption: run the final BubbleMap analysis, we used a total of 24 selected gene sets (**Supplementary Data 2**)

Genes (46): AKAP12 AP2A1 CD59 COX6C CREBRF CTLA4 DEFA1B ECM1 EIF2S1 EXT1 FABP3 FLT3 GADD45G GOLT1B GPR50 HEXB HOXB3 HSP90B1 HSPB1 IL17A IL17F KCTD12 KCTD8 KLF2 MAP3K2 MCHR2 OAZ2 PCYOX1L PLCB3 PLXNA2 PPARG PSEN1 SATB1 SLAIN2 SLC25A33 SLC8A3 SLC9A6 SNX24 SOX4 SPATA32 SPTLC2 SPTY2D1 TBC1D8 TCP11L2 UFM1 YIF1B
Column: EMS117977-supplement-Supplementary_Data2.xlsx-6235_preselected_GeneSets-Unnamed_873
Caption: run the final BubbleMap analysis, we used a total of 24 selected gene sets (**Supplementary Data 2**)

Genes (47): ALDH8A1 ALOX5AP AP4M1 ATG5 ATP6V1B2 B2M BCAT2 BCL2L2 CASR CCL11 COCH DNAJA3 ERICH1 ETFA FOXM1 FRS2 GGN GMPPB GRM6 HOXB4 HSBP1 IFIT2 IL18 ITM2B L3HYPDH LMO4 MAPKAP1 MOGS MYH13 MYLK4 OR51E2 PDC PHB1 PPIH PPM1J PSEN2 RNF14 SH3BP5L SHMT2 SLAMF1 SNX8 SOCS2 TEAD4 TGFB1 TPP2 UCP2 ZNF668
Column: EMS117977-supplement-Supplementary_Data2.xlsx-6235_preselected_GeneSets-Unnamed_874
Caption: run the final BubbleMap analysis, we used a total of 24 selected gene sets (**Supplementary Data 2**)

Genes (45): ACER2 ADAM12 AKT2 ATP6V1G1 CABP4 CHST3 DDX39B ECM1 ELK3 F2R F2RL3 FAM117B FAM89A FGF23 GRIK4 GUCY1A1 HLA-A IL19 IRF6 JMJD6 KISS1R LPIN1 LURAP1L ODF2 PNP POMT1 PTH1R RICTOR RINL RPL6 SCPEP1 SIAH3 SLC11A2 SLC14A1 SLC6A14 SPATS2 SPTA1 STAT3 SUSD4 TERT TFR2 TIMM17A TXLNB ZNF821 ZP3
Column: EMS117977-supplement-Supplementary_Data2.xlsx-6235_preselected_GeneSets-Unnamed_875
Caption: run the final BubbleMap analysis, we used a total of 24 selected gene sets (**Supplementary Data 2**)

Genes (45): ADGRE3 ARHGAP28 ARHGEF40 CHRNA2 CMA1 CNGB1 CPB1 DDIT4 DGAT2 EID2B FAM162A FCGR3B FGF10 GADD45B GOPC HCN4 HOXB2 HS3ST1 HSPA4 IL1A KCNA6 KLHL34 KSR1 LGALS3 MEPE MICALL2 MOB3C MTHFD2 NPNT OCLN OR8I2 PRELID1 PSMD3 PTGIS PTH1R PYM1 RPUSD4 RSPH3 SCCPDH SLC25A31 SLC30A2 SPECC1 SYNJ2BP TMEM109 ZNF74
Column: EMS117977-supplement-Supplementary_Data2.xlsx-6235_preselected_GeneSets-Unnamed_876
Caption: run the final BubbleMap analysis, we used a total of 24 selected gene sets (**Supplementary Data 2**)

Genes (44): ADAP2 AGO1 AGT C4BPA CCL1 CCNP CNTNAP1 CRYBB3 CXCR2 ERC1 GLS GNL3 GPR20 GPR65 H3C3 HOXA1 HOXB7 HSPA8 IL13RA2 IL1B KCND2 KLHL20 LEPROT MFGE8 MGLL MRPL34 MYH11 NOS1 OR2B8 PAFAH1B2 PNKP POLR2H POR PRKD1 PROM2 PVALB RHO SLC25A18 SLC38A5 SOX15 SPR TRAF6 TRAT1 UQCRFS1
Column: EMS117977-supplement-Supplementary_Data2.xlsx-6235_preselected_GeneSets-Unnamed_877
Caption: run the final BubbleMap analysis, we used a total of 24 selected gene sets (**Supplementary Data 2**)

Genes (46): ABHD6 APBB2 C5orf63 CA14 CAMK2D CD14 CLN3 COMMD10 CRNKL1 CYP2A6 ECE1 EPS15 EXOC1 F7 FST FTSJ3 GALR3 GCLC GPER1 HLA-DQA1 HOXA2 HOXB8 IL38 ITGB2 KLHL17 LARP4 LIAS LOXL1 LTB MRPS27 MRRF MSI2 OPRM1 OR10D3 PRKRIP1 PTGIS PTPN11 R3HCC1 RIGI S100A3 SPI1 SV2A SYNC TPT1 TRAF4 TRERF1
Column: EMS117977-supplement-Supplementary_Data2.xlsx-6235_preselected_GeneSets-Unnamed_878
Caption: run the final BubbleMap analysis, we used a total of 24 selected gene sets (**Supplementary Data 2**)

Genes (45): AARS2 ADAMTS8 AKT2 ASF1B B4GALT2 BARHL2 CACNG7 CBLB CDX1 CFP CHAC1 CPS1 CS FAS GH1 GLS HOXA5 IL36RN KBTBD6 MAP2K1 MINK1 NAXD NDST3 OR51M1 P2RX2 PIK3R3 PLCB2 PLP2 POLR2L POU2F2 PPARD PPP1R14C SLC25A43 SMIM8 SNRPB SOD2 SORD TACR1 TBK1 TCF20 TGFBR1 TUBG2 WDR81 ZFPM1 ZNF641
Column: EMS117977-supplement-Supplementary_Data2.xlsx-6235_preselected_GeneSets-Unnamed_879
Caption: run the final BubbleMap analysis, we used a total of 24 selected gene sets (**Supplementary Data 2**)

Genes (46): ACAD9 ALDH18A1 ALOX5 ARHGAP8 C8A CCL2 CKMT2 CLTC DGKE DNAJC1 ELK4 G6PD GNAT3 GRK6 HOXB6 IFT27 IL23R IL36A ITGB1 LAMTOR4 LGALS4 LTA MAP2K5 NAA25 NDST4 NIN NKX2-1 NOG NUP88 OCSTAMP PRELID3A PSG8 PSME3 R3HCC1L RAMP1 RTCA SHANK2 SLC29A4 SLC30A3 SMURF1 SPINT1 TMEM131L TNNT2 TRIM25 UPP1 USP2
Column: EMS117977-supplement-Supplementary_Data2.xlsx-6235_preselected_GeneSets-Unnamed_880
Caption: run the final BubbleMap analysis, we used a total of 24 selected gene sets (**Supplementary Data 2**)

Genes (44): AKT2 ARMC7 ATP5MC1 ATP6V1F BCAN CD36 CDX2 CHORDC1 COX17 CYB5R4 CYBB DAPK2 DGKD FOSL2 FOXP3 GNPTG HGS IL37 KCNQ1 LARS2 LTBP3 NDUFA1 NOLC1 NOTCH4 PAX4 PIK3C2G PLAC8 POGLUT3 PPARA PSG6 QSOX1 RLIM SLC12A2 SLC4A10 SLC6A11 SLITRK1 SPIRE1 SYVN1 TAFA4 TRDN TSPAN1 ZC3H8 ZIC3 ZNF593
Column: EMS117977-supplement-Supplementary_Data2.xlsx-6235_preselected_GeneSets-Unnamed_881
Caption: run the final BubbleMap analysis, we used a total of 24 selected gene sets (**Supplementary Data 2**)

Genes (44): ALDH9A1 APC2 APOLD1 BAD CLEC1A CSPG5 CTSB GSDMD GTF2H5 HOXB9 HSPA2 HTRA2 IKZF3 IL36B LEMD1 MANSC1 MARCKS MLXIP NF1 NKX2-1 NPM3 NR1D1 NTSR2 PCCB PGAP4 PHLDB3 PIPOX PMPCB POF1B PSEN1 RABL6 RGS8 RHOXF1 RSU1 SGK2 SIN3A SLITRK4 SPP1 STMN2 TFRC TNFRSF13C TRAM1 UBE3A ZNF692
Column: EMS117977-supplement-Supplementary_Data2.xlsx-6235_preselected_GeneSets-Unnamed_882
Caption: run the final BubbleMap analysis, we used a total of 24 selected gene sets (**Supplementary Data 2**)

Paper: PMC7610367 (part 35 of 42)
